Paper: PMC11161650
Gene lists read by software from the paper's tables and supplementary files (Rummagene). Names were converted to human gene symbols, whatever the organism studied; row order is not kept.

Column: 41598_2024_63812_MOESM1_ESM.pdf-29-CDKN1B
Genes (8): CASP3 TP53 RB1 BCL2L1 CASP8 XIAP BCL2 CASP9

Column: 41598_2024_63812_MOESM1_ESM.pdf-33-Notes
Genes (55): CCND1 SOX2 TGFB1 TP53 FOXA2 BAX GSK3B CASP8 EGF RUNX1 PTGS2 CASP3 NOTCH1 HOXA5 MAPK1 FAS PTEN WNT5A BCL2 IL1A NFKB1 HOXA3 IL10 HOXA10 AKT1 BCL2L1 MAPK8 CDKN1A IFNG VEGFA HNF4A CDX2 KRAS GATA6 FOXA1 CTNNB1 BAD CASP9 MYC RB1 HIF1A CDKN1B E2F1 XIAP NFKBIA CCNE1 GAST STAT3 ITGA7 CDH1 CEBPA BID TNF HNF1A SHH

Column: 41598_2024_63812_MOESM1_ESM.pdf-34-Notes
Genes (44): NFKBIA CASP8 CCNE1 GAST CEBPA AKT1 CTNNB1 NOTCH1 NFKB1 BID RB1 BCL2L1 CCND1 PTGS2 WNT5A SHH ITGA7 FAS GSK3B TNF MYC XIAP KRAS CASP9 CASP3 CDKN1B TGFB1 EGF IL1A IFNG BAX STAT3 CDH1 BCL2 PTEN VEGFA IL10 MAPK8 MAPK1 TP53 BAD HIF1A E2F1 CDKN1A

Column: 41598_2024_63812_MOESM1_ESM.pdf-35-CDX2
Genes (10): HOXA5 HNF4A RUNX1 SOX2 FOXA1 HOXA3 HNF1A HOXA10 GATA6 FOXA2
